Paper: PMC11839479
Source: Rummagene, which extracts columns of genes from supplementary tables. Genes are given as human symbols even where the study used another organism, and not in the table's order.

Column: 41417_2024_861_MOESM1_ESM.pdf-1-Gene_symbol
Genes (10): CAPRIN1, GRN, PCMT1, RPS19, RPS5, SF1, SNRNP70, SRSF1, TUBA1B, YBX3
